Gene lists read by software from the paper's tables and supplementary files (Rummagene). Names were converted to human gene symbols, whatever the organism studied; row order is not kept.

Genes (191): DNAJA2 SLC25A11 MVP RPL32 UBTF GSTO1 ALDH2 HNRNPDL DTX3L CALD1 NAPA RPL7A RPL8 ATP6V1B2 EDC4 CBR3 USP15 RPS9 UQCRC1 HNRNPA3 H1-0 MTCH2 PSMB6 WARS1 THY1 HLA-B RPL18A PSME1 VDAC1 COL1A1 CDV3 CSRP1 PSME2 RPS11 RPL27 GAPDH CPSF1 RPL18 TGM2 COX4I1 PALLD FAU RPS2 RPL17 PHB1 RPL14 RALY SQOR RPL36 ZC3HAV1 ELAVL1 RPLP2 PSMA6 APOL2 RPS13 LMNA PML GBP1 ICAM1 HELLS PDGFRB LMNB1 SAMHD1 PRPF8 CPNE3 EIF2AK2 H1-10 HNRNPA1 LGALS3BP IGF2BP3 TAP2 TAPBP PSMB9 ANXA1 PSMB5 PRRC2A STAT2 LAMC1 RPL15 NUCB1 AHNAK IGF2BP2 RPL34 TAP1 DNAJA1 RPL13 SEPTIN9 NAMPT RPL6 ERAP2 SLC25A3 LMNB2 GLUL GLRX ISG15 PSIP1 SFXN1 SEPTIN7 PSMA5 CNDP2 RPL24 UBE2N MYD88 SF3A1 MYO1C CTSB NDUFS1 RPL35 RRBP1 UQCRC2 MCM6 LIMA1 HNRNPA2B1 MYH10 RPL29 RPL28 SFXN3 IQGAP3 TRIM25 ENO1 TRIM21 RPL13A VAMP5 PSMA1 SFPQ CPD RPL5 IMMT SNRNP70 SOD2 LAP3 DDX23 RAB18 STAT3 RPS6 BOP1 SP100 DNPEP MBOAT7 NNT NNMT PDIA3 JUP RPL3 FN1 TES L3HYPDH NUMA1 NDUFV1 STAT1 NONO VDAC2 ADAR NUDCD1 AK4 RPL10 SUN1 RPL21 CHCHD3 RPL23A PSMB8 HP1BP3 RCC1 PPA1 RCN1 HNRNPL IFI35 IFI16 THBS1 ACSL4 GSTK1 ALYREF OAT VDAC3 CARS1 MYH9 KARS1 RPS8 BCAM VIM DBN1 PHB2 SEPTIN11 HNRNPC SLC25A5 GTPBP1 WDFY1 ERAP1 ANXA2 DES NT5DC2
Column: Table_1.XLSX-protein_level_differential-Gene_name
Caption: 12 per group, 20 μl per sample were enumerated and phenotyped by flow cytometry (**Table S1**)  Click here for additional data file

Paper: PMC6879452
